Paper: PMC4618522
Gene lists read by software from the paper's tables and supplementary files (Rummagene). Names were converted to human gene symbols, whatever the organism studied; row order is not kept.

Column: 12864_2015_Article_1991.nxml--Gene
Caption: of populations represented in the 1000 Genomes data. These CNVRs included 9 deletions and **5**  Novel Qatari-specific CNVRs Affecting OMIM Disease GenesaHMCN1LYSTETFDHPMS2MCPH1GRHL2ACAT1SLC12A3PTGISTWIST1TATGLI2MUSK
Genes (48): COL6A1, GP6, HMCN1, MSR1, COL8A2, MAN1B1, SLC34A3, PRKRA, OPLAH, TERT, VWF, COL18A1, ASPNAT, MUSK, JPH3, LTBP3, MATR3, NPHS1, TAT, SACK1H, ABAT, PUS1, DOCK6, DNAH5, PEX10, SLC39A4, PC, MAF, ACAT1, ETFDH, AP5Z1, RECQL4, KCTD7, IFITM5, TPRN, GRIN1, IL17RA, CAMTA1, PTGIS, GLI2, GFER, TSC2, PLEC, LYST, MGP, TH, PKD1, INS

Column: 12864_2015_Article_1991.nxml--OMIM_gene
Genes (13): SLC12A3, GRHL2, ETFDH, TAT, LYST, ACAT1, PMS2, HMCN1, MCPH1, MUSK, PTGIS, GLI2, TWIST1

Column: 12864_2015_1991_MOESM2_ESM.xlsx-Mega-Table-Unnamed_21
Genes (1427): A2M, ZNF775, PURB, SFMBT1, ADK, ANO3, UPK3B, NME7, TMEM126B, CMYA5, STARD9, KIF26A, AGAP6, SNTG2, PDE6B, GTF2H2, ARIH2, MUSK, LARGE1, PTPRT, OPCML, OR4F21, MORC1, TNIK, RBL1, PCSK5, FANK1, CCZ1, RALYL, YBEY, RAB6D, JPH3, TRMT61A, GIMAP6, FER1L6, CDH7, PCDH9, ALG1L2, CNTNAP4, UVRAG, ZNF140, RPS6KA2, UNKL, AGRN, TBC1D16, PLEKHH2, AKAP8L, KBTBD11, DCLK2, STAT4, MYO5B, EIF3C, XKR9, TTC3, FOXK1, NKD2, CFTR, CEACAM6, NBPF3, DCDC2, NBPF6, GBF1, LGALS9B, C8orf34, PEX14, NACC2, TPH2, TACC2, C2CD2, CPNE7, PTGIS, TRIM48, OR4Q3, TRIM64C, EMID1, CYP2D7, GLIPR1L1, TENM3, OR2T3, KBTBD13, PKHD1, NOC4L, BBX, CLCNKA, CXCL13, AK8, HYDIN, LZTS2, CFAP46, MMP17, TRIM43, OR4F17, MRC1, SLC44A5, TMEM242, ADAM2, HOOK3, BPIFB6, AK2, CPNE4, CASP10, ADARB2, USP17L15, IFT43, XPO6, SLC1A7, PCNT, ST6GALNAC6, CCDC33, ASXL3, CACNA1C, MTHFD2L, ADRB1, ARHGEF10, DENND1B, PBLD, ANKRD55, SLC6A3, TBX1, ARHGEF4, PLXNA1, GRAP, SRBD1, ULK4, JAK2, MAD1L1, PRKG1, PLCD4, SSH2, SPATS2, FXYD5, UTS2B, ZC3H3, TFEC, MLLT3, KCNIP4, CNOT2, FIBCD1, NRXN1, ZNF57, CTBP2, PLEKHA7, ITPRID1, STAP2, SMOC2, KLRC2, CCDC200, TSPAN15, CACNA1I, ZNF777, PDSS1, ANKRD30B, IPO11, ZCWPW2, SMG1, GSTT2, HNRNPCL2, PCCA, FAM53A, RHD, FGF1, EPHA3, L2HGDH, NPHS1, H2BC18, TCF4, MALL, BFSP2, NRXN3, RASA3, RIMKLB, ZNF267, MORN3, ZRANB3, KCNB2, AHNAK2, SLC35F2, LHFPL6, LRBA, PGAM5, TBC1D32, F12, GMDS, PLPP4, CITED4, AJAP1, JAKMIP1, GABRA5, ATG7, UNC79, HERC2, EXD3, GPR132, NDUFAF2, CFAP299, QRFPR, FSTL5, GP6, MYO15A, MATR3, ADAMTS17, PRAMEF22, GALNT9, GAL3ST2, MGMT, MAP3K19, DOK7, GBP3, PRTG, NUP160, F10, PMS2, ZNF516, TMEM8B, QSOX2, RNF157, XIRP2, B3GNT3, THRB, TNK2, FLVCR2, KRT34, BCLAF1, YAF2, CYP4F12, FSTL1, NPHP1, CHRNB3, RPP30, IPCEF1, DST, RXRA, ZNF430, SOCS6, MUC4, SECTM1, KCNG2, HRNR, SP9, CHRNA7, SMN1, LILRA6, MRPS35, PLAG1, FMNL2, CCR5, MAPK10, CHSY1, ABO, KLHL30, FCGBP, MISO1, LYST, GLT1D1, ZNF14, DGCR6, IL17RC, ZNF761, MUC16, POTEG, PRKAR2B, TBC1D5, RMDN2, WWTR1, BPGM, SMAD1, FMN2, GALR1, AKAP7, NLN, LHFPL3, HGFAC, TRDN, SORD, APOL2, MYO3B, KIF1B, CRPPA, TMEM131, RAP1B, PIAS1, MASP2, NBEA, NCOR2, DOCK3, ACTR3C, NEURL1, TWIST1, BTBD9, CCDC141, TEX9, MGST3, FOXC1, IRX4, WNT3A, TPTE, APBA2, HRH3, VSTM1, ROCK2, MTSS2, CMTM8, ADGRL3, BOK, PTPN13, TMEM120B, DMRTB1, MUC17, LEPR, GALNT6, SH3TC1, RAB5A, FLT4, CEP170B, OR4A16, TNFSF13B, OBSCN, AMY2A, NCALD, HES1, PSMA8, CR1, CREBRF, ADTRP, TMEM163, FBXL7, ZFP14, GOLGA8A, TRARG1, HPSE2, DMBT1, EXOC3L4, GRIA4, XKR4, GUCY1A1, NMRK2, RHCE, GOLGA6L4, ANKRD36, NR1I2, FAF1, ADAP1, RASGRP3, OR52N5, EIF4E, MBD3L4, KIF26B, DACT2, FASTKD1, GRHL2, HOMER2, TUBA3E, WNK1, GPR78, MIPOL1, TMEM192, USP14, LLGL2, HGSNAT, BCL2L13, SIRPB1, COMMD7, SKA3, MRGPRX1, ZNF880, LRMDA, CRB2, RIMS2, ADGRB3, B3GAT2, MOB3B, NRG3, HLA-DRB1, KLF12, OR6Y1, ITGA11, ACSL3, FFAR3, UNCX, BICD1, BORCS5, CPLX1, UBTFL1, HLA-A, HCFC2, SANBR, SCAP, SPDYE6, PRB4, HTR5A, PDE4D, AREG, APBA3, TNR, KCNIP1, DMAC2, KCTD5, AGGF1, TSPAN10, LGI1, JPH1, TCAF1, GTF2IRD2B, PCCB, PLEKHG4B, FGGY, GLRA1, POLRMT, POTEH, MYO9A, MYC, NUBPL, CCT3, PLCH2, KCNJ12, TM4SF20, SLC2A13, DOCK9, ZNF490, SDK1, NTM, EEF1A2, LDAH, CTSE, GIGYF1, OR52E4, MEI1, PADI4, NCOA7, PPP1R26, HHAT, RELN, PCGF3, PKD1L3, ANKRD30BL, EPSTI1, DPP6, SULT1A1, SNRPN, GABBR2, EXOC1, PARP9, MLIP, ZNF609, TRAPPC12, HIP1, PLCL1, HSH2D, PLA2G3, NTMT2, HSD17B11, KIAA1671, GPC5, EMCN, VWF, ZNF385B, CTAGE15, EPB41, SHANK3, HOXA3, BCAS1, UGGT1, GRTP1, HYAL1, SCRN1, RBFOX3, KDM4C, DPH7, NEMF, GOLGA8B, GYPA, PPP2R5E, NIBAN1, VAV3, PHACTR1, TUSC1, HTR6, KCNAB1, HIC2, ACTN2, KCNJ6, PDPR, TYR, LDB2, CLIC4, SLC12A7, UBE2I, ARFGEF1, TJP2, ZBTB20, BRD9, CDH19, APLP2, LMF1, SYN3, KCTD7, RLN1, MT1F, GRID2, XPR1, PDSS2, PRAMEF11, SLC39A11, TYW1, ARHGEF10L, FLYWCH2, ESR1, DUSP22, ADGRL4, BMPR2, CNTNAP2, SALL3, SMPD4, C2CD4C, CGNL1, ANKRD36B, FUOM, ZNF479, ADCY8, GCK, CHODL, HLA-DQA1, EBF3, FAM20C, IQSEC3, SPIDR, ECPAS, CYRIA, TMEM165, SPRY2, ATF7IP, AMDHD1, NSF, CHD5, COPG2, UGT2B10, EYS, NLRP2, KIF27, IMMP2L, AKAP6, GALNT15, NOMO3, DOCK5, BICC1, CPA6, POTEA, ZNF91, TTC34, ASAH2, THSD4, ANO1, LILRA3, TEX29, PRORP, FCGR2C, MTG1, QTGAL, CCSER1, PSD3, MYO16, NCK2, CCND1, TMEM255B, PIGU, DNER, MTHFD1L, TAFA4, FYB1, HAS3, TADA2A, DYNC2I2, C16orf78, ADGRE3, MYCT1, CACNA1H, ADGRB1, CFAP20DC, EXT1, PRAMEF5, MAP7, RPIA, HLA-DPB1, AOPEP, ROBO1, TMEM14B, PIK3C2G, MGAM, ZNF705D, STX8, ADGB, RAB3C, CLBA1, SPIN1, HIGD1A, STYXL1, ADCK5, PRKN, SMCO1, TNKS, PCMTD1, OR52B2, TFDP2, IRX1, FAM86B2, ANTXR2, BRD3, USP32, ACAP1, PID1, PDE11A, ARHGEF38, KIAA1614, RASEF, CUX1, TNRC18, DMPK, ATAD5, ALPL, SPATA45, CACNG2, CD2AP, RNF38, UIMC1, ABCG8, SP8, RAP2A, PPDPF, LINGO2, SLC66A3, CROCC, MAGI2, KRTAP9-6, ZNF107, KRT6C, TRIP13, ZNF143, DHRS7C, CRAT, MUC5B, STK39, DIP2C, CAP2, NXPE4, MMD2, GPC6, MSI2, JAKMIP3, DRICH1, NDST4, EPB41L5, B3GAT1, FBRSL1, CALD1, PAX6, CHPT1, ZNF365, GMEB2, GRIK2, CCZ1B, CFAP57, PTPRN2, NPAS3, RBM25, ZNF814, AKT3, ICOSLG, OLFM3, FBN2, UBXN8, TCERG1L, BCKDHB, NCOR1, KLHL25, MEGF6, SESTD1, LAMA2, ZNF138, PRDM7, IRAK2, PRAMEF10, ABCC2, HERPUD2, APOL3, NOMO2, CHST12, PRKCZ, FUT8, ZNF257, TCAF2, ABCB5, SLC2A14, COL6A1, HK2, TARP, MGP, PLPPR1, MYO6, ATP6V0A4, VAV1, MICA, ABR, NPAS1, CEL, PDLIM3, SNED1, FAM153A, FAM13C, ZDHHC11, FAM120B, TERT, WASF1, DPP7, ACBD6, RPH3AL, BICRA, TRIM49C, ZNF841, ZC2HC1B, GOLGA6L6, RSPO2, SLC24A2, SNTG1, GOLGA8S, MACROD2, DIRAS1, LPA, TMEM135, UNC13B, FAM149A, PLPPR5, ADGRA1, ESPN, ZNF813, CES1, PRR5-ARHGAP8, TSNARE1, MKLN1, NDC1, HLA-DOB, CDH13, CLCC1, DIPK1B, MFF, STOX1, MPG, UBE3D, CFAP61, ATP13A4, MICU3, SH2D4B, SCN3A, TOX4, SHISA9, ZNF787, CCDC154, SLCO3A1, SGK1, IRS2, ZFP2, DPY19L2, CCDC125, NBPF1, C4BPA, RDH16, MTMR3, ANO7, SCD5, PRKG2, CAMKMT, OR2T27, LRP2, ZNF700, CASTOR2, FAM86B1, PACS1, KLK15, CUL2, MBOAT1, RBBP8NL, MOB2, CASC3, TRPC6, SCRIB, VPS13C, ABCA13, KMT5A, GLI4, SRPK2, COL24A1, GOLGA6L10, FOXD4, CFAP77, STIM2, CATSPERD, DCC, PIM3, CELF1, DMXL1, ATXN2, DAB1, KANK1, SORCS2, LIN28B, SDC2, NIPSNAP1, CLEC16A, CTDP1, NKAIN2, METTL21A, LUZP2, FBXO28, MUC2, CSMD3, LRRC4C, MCEE, SYTL3, SOX11, SPAG16, ATP9B, ELFN1, WDSUB1, SCAPER, RNF182, LRRC37A3, NBEAL1, PRAMEF4, AHNAK, EXOC2, LAMA5, MUC22, TBCK, ENGASE, GOLPH3, SHC2, SCML4, ZFP42, ELMO1, C1QTNF8, ERBB4, GHR, GSDMD, DOCK8, MCTP2, SMCO2, BEST3, D2HGDH, CACNA1B, ATP11A, GBE1, CCDC77, NECTIN3, GOLGA3, MED16, SLC22A2, UBE2D3, PGM3, STK32B, COLEC10, MBD5, UVSSA, LRRC31, GOLGA6C, CSMD1, RAD51B, PEAK1, CENPB, MAML2, TRIM62, PFKFB3, SLC6A19, AUTS2, ZNF385D, PDE6A, SPMAP2, OTP, GRM4, LPP, UGT2B17, EDAR, GPR35, POTEF, TRIB3, DPP10, PDGFD, TANC1, SMYD3, SMIM35, MCPH1, FRYL, UBE2L3, AXDND1, CDK5RAP2, MFAP2, GSG1L, MRPS9, NAALADL2, CNTN1, KHDRBS3, DLGAP2, CERS4, PROSER3, NXN, STARD13, DTX2, DAP3, MBNL1, RNF150, GOLGA6D, FCGR2B, KLHL3, ZCCHC7, FRG1, PDXDC1, HOXA13, TSPAN9, RASGEF1C, PPP2R5A, PRDM16, SF1, XKR6, SOX1, ANKS1B, COL8A2, RHNO1, RFNG, MSR1, CWF19L2, SOAT2, SYNPO2, ZNRF3, GNA14, ADAMTSL3, CNOT4, SLC1A1, PARD3B, PTPRD, ECEL1, ERICH1, MBD3L2, DNAH5, CRCP, CNOT1, CAB39L, PWWP2B, CYP21A2, ATAD3B, OR10A2, KDM2A, ZNF618, NXPE1, ADISSP, NBPF8, SLC66A2, AGAP9, ERC1, ALDH1A3, PGA4, TTC7B, ASIC2, CSTPP1, PDE1C, ATRNL1, TRAF1, NALCN, HS3ST4, MOSMO, GAK, SCN9A, NELL1, KLHDC4, SGCZ, HBA2, MROH5, ME3, TCP10L, FKBP5, SPOCK3, GALNT18, SIRAL1, KIAA1217, SET, EYA2, HCN2, CEP20, MAGI3, GALM, SLC8A1, IQGAP2, SPEG, GUCY1A2, MRC2, TNIP1, RPL24, FOXC2, SLC25A24, AHRR, GALK2, MAPK8IP3, METRNL, RAPGEF5, PRAMEF8, FOXL1, POTEJ, NSUN6, ACACA, PTPRH, EVI5, BCAR3, TLR3, RAP1GAP2, TRPC7, ARMH1, HP, PCDHB4, CCDC102B, COMMD6, HBZ, PPARA, AP3M1, SULT2A1, CDK11B, EHD2, RAB11FIP4, TAOK1, NUTM2B, ADAMTS14, NBPF15, TTYH3, ROBO2, DNAJC24, KLHL32, OR13C2, PER2, APBA1, ULK1, RGPD4, SLC45A4, TRIM64, MIDEAS, TOLLIP, ADRA2C, RABGAP1L, COL23A1, MDGA2, ACYP1, USP17L19, CASZ1, GET4, CACNA1A, BEGAIN, MAF, CAMTA1, SPECC1, ENOX1, RBFOX1, CLHC1, CYP2D6, HMCN1, PDE7B, ADD2, ZC3H6, AGBL3, CYP4F11, PRAMEF1, TMIGD2, GALNT5, SH3BP2, ECHS1, DNAJC8, SUCLG2, OR2T1, KIR3DL2, SIMC1, ZBTB7A, JRK, HECW1, AGFG2, AGBL4, PDPK1, PKNOX2, CNTNAP3, AGBL1, FAM161B, GALNTL6, ZNF730, TAFA2, NME8, PNPLA7, GLIS3, GYPB, ZGRF1, PRDM12, PTPN22, P3H2, KPNA6, SBF2, PLEKHG5, ZNF665, CAMK1D, MAP2K3, RPS6KA1, COL6A2, FOXN3, WFDC8, DLG1, SLC6A18, KMO, CFHR4, NAIP, SNX29, TP63, GPM6A, CELA3A, MCM9, OR5P2, SPATA31C1, VAV2, GPR20, PPFIA2, ALMS1, WWP2, ASPH, CCDC57, JMJD1C, EYA1, SP4, SIGLEC14, OR4C3, ZNF717, CST1, KNDC1, GREM2, GOLGA6L9, ALLC, CDH4, NUP205, FOXA1, GTF2IRD2, SLC4A4, LYNX1, BRF1, PNPT1, PC, DOK6, PKHD1L1, SPRED1, RNF213, SPINK14, VXN, SNPH, ACOT2, WWOX, GRIK3, MB21D2, LHX3, ZNF605, SNX6, NFIA, GRAPL, PPP2R3A, HMGCLL1, TXLNB, ONECUT2, FABP9, CNTLN, TPRX1, CDH20, SUZ12, NELL2, RCC1L, RFPL4A, TUBGCP2, RNF126, MLPH, SCNN1D, NR3C2, HIVEP2, LILRB3, VANGL1, DENND6B, GAREM2, IL1RAP, IFI16, SLC25A18, RIPOR2, HLA-DQB1, SLC9B1, PKD1L2, KLHL27, FRAS1, OR52E8, NUTM2D, FAM90A10, MOGAT3, EN2, TYW1B, LRRN4, ZNF28, CNTNAP5, TRIM16, LGR5, FGF12, RFPL4AL1, TNRC6B, METAP1D, LRP1B, C2orf78, NALF1, HLA-DRB5, ID4, ANKRD24, ACAT1, ZNF438, CNTNAP3B, AKAP13, LHFPL4, RPTOR, TBC1D3G, SAYSD1, NTNG1, CTNNA2, POTED, CDH12, RMND5A, GABRG3, DLG2, TRNP1, SLC7A5, DOCK1, WEE1, STK17A, GPR137B, PRKCB, PSG2, TMEM132D, MUC20, AKNAD1, PIK3C2B, ITSN1, WASHC2C, TMTC2, FSTL4, CHRFAM7A, TVP23B, NR4A1, PRIM2, PLCG2, GOLGA6B, FDXR, GPR88, CNTN4, CLEC18B, PARVB, HAT1, NOTCH2, OR4C45, COL6A6, UACA, A4GALT, UNC5D, SGSM2, APLF, GALNT13, XRN2, ZNF724, PTPRO, KLHL1, GRM7, EVC, ST6GAL1, ADAMTS3, KCNT1, BRSK2, STON2, TSPEAR, CDC27, TUSC3, ANKRD30A, PPP1R8, CEP72, CNTN6, PDE9A, COL18A1, TAFA5, LIAT1, PCDHB9, LPCAT1, TPO, MCF2L, CR1L, CBX1, PABPC1, XKR3, IGFL3, FHIT, ZNF675, CA6, CNBD1, GH2, CIMIP6, CFHR3, DYNC2I1, FOXI3, NEB, SLC19A1, GOLGA6A, CCDC50, FRG2B, SLC39A3, ASPNAT, SESN3, NDST3, PADI3, GJA3, COL5A3, SLC2A6, SIK1, SYT1, PTGER3, PLA2G4F, MUC12, EPS15, WASHC2A, OR4F5, NCMAP, MOXD1, RAB31, SPDYE8, PXDC1, TYMS, VASH2, OSBPL1A, CYP4B1, ZNF677, SYT14, RHEX, ANKRD65, NFATC1, DIP2B, LRRFIP1, KIF6, SPATA31C2, MARCHF1, CD36, C14orf180, KMT2C, CNOT10, TMEM236, RIMS1, HYCC2, CDK6, PLXDC1, NKAIN3, CABCOCO1, TYRO3, EFNA5, MACROD1, PTDSS2, ZNF718, HSF2BP, COL19A1, TFPI, REV1, IQCE, KIR2DS4, ZNG1A, ESPNL, HACE1, CCDC171, TTBK1, FAM135B, CBX3, RPS23, ZFAND3, CHLSN, ABCC4, TMEM123, TSPAN11, COL26A1, MGRN1, POTEI, KIR2DL1, ACOT11, PPP1R9A, CASP8, TPTE2, AHCYL2, UGT2B28, CCND3, MGAT4C, IFT52, PHF21B, ZNF124, BMPR1B, CTDSPL, CHMP6, LTBP1, HLA-B, OR2J2, CAPN8, SPC24, ZAN, FGF14, E2F5, TNN, DEPDC1B, WDR47, SMARCA2, TECR, FAM78B, CLASP1, GLI2, FUT2, SOX5, TBC1D3H, EXOC4, STAU2, AGMO, ARSB, PDE10A, SLC9A3, ZNF92, ZNF678, PRUNE1, PGA5, SLX9
